Source: Rummagene, which extracts columns of genes from supplementary tables. Genes are given as human symbols even where the study used another organism, and not in the table's order.

Genes (40): TIGIT TBX21 CEACAM8 CD3D IL17A BCL6 STAT5A MS4A4A IRF5 FCGR1A CD2 CTLA4 IL21 FUT4 LAG3 CCL2 FOXP3 CD68 CD83 IL10 CD209 CD3E CD19 CD79A CCR8 GZMB MT-CO2 IL13 CD14 STAT3 VSIG4 STAT5B IL2 CD8B GATA3 CD163 TOX TNF CD8A NCAM1
Column: fonc-12-875097.nxml--Gene_markers
Caption: Th2 cells, DCs, and macrophages and respective markers for these four immune cell types (**Table 1**)  Correlation between ACYP1 expression and immune cell markers in LIHCCD19CD79ACD3DCD3ECD2CD8ACD8BT-betIL-2IFN-γTNFGATA3STAT5AIL13STAT3IL17ABCL6IL21FOXP3CCR8STAT5BTGFβPD-1CTLA-4LAG3TIM-3GZMBTOXTIGITCCL2CD68IL10iNOSIRF5COX2CD163VSIG4MS4A4ACD66bCD11bCD16CD56CD1cCD83CD209MHCIICD14CD64CD15

Paper: PMC9108903
